Paper: PMC7599247
Gene lists read by software from the paper's tables and supplementary files (Rummagene). Names were converted to human gene symbols, whatever the organism studied; row order is not kept.

Column: 42003_2020_1357_MOESM4_ESM.xlsx-SD2-Unnamed_4
Caption: European ancestry from UK Biobank (full details in Methods). The phenotype was coded 0, **1**  Supplementary Data 1–11
Genes (71): SWT1, CTBP2, FTO, IGSF3, PIK3C3, IGF2BP1, STX1B, PPP1R3A, MTCH2, RTN4RL1, WDR25, PPARG, KPTN, SDCCAG8, MAST3, ACSS3, KNTC1, NYAP2, CENPC, NAA30, GDF5, MLLT10, DRD2, SETD5, AUTS2, ADGRB2, TCF4, FOXP1, AKAP6, UFL1, TMTC2, ZNF568, TUFM, CGGBP1, TFAP2B, TRAIP, E2F3, HTT, CRTAC1, BCL11A, SLC39A8, BTN3A2, RPL10L, FHL2, ZBTB22, CCT3, MST1R, NMT1, TMEM129, H1-10, KDM4B, PCCB, PABPC4, ILRUN, CCNT2, TYW1, NPAS3, ARHGAP15, PCDH10, CRTC1, CCNE1, MAML3, CLIP1, NEBL, KLHL32, ADAM15, JMJD1C, BTRC, TGFBRAP1, AHCY, NRXN3

Column: 42003_2020_1357_MOESM4_ESM.xlsx-SD3-Unnamed_5
Caption: European ancestry from UK Biobank (full details in Methods). The phenotype was coded 0, **1**  Supplementary Data 1–11
Genes (205): BTRC, MST1, AGBL2, AUTS2, AHCY, ZNF420, HCAR1, NPIPB6, PABPC4, FAM53A, APEH, MSANTD1, FHL2, PIGU, NPC1, UHRF1, RNF123, NAPA, NFATC2IP, PRSS8, SETD5, IVNS1ABP, CCDC198, CLN3, NUP160, KNTC1, AMT, KAT8, COL16A1, H3C4, SULT1A2, DPCD, PPP1R3A, PIK3R2, KPTN, RABEP2, DCAKD, ZNF383, MMS22L, ATXN2L, WDR46, AOC1, ZNF568, TSLIG2, STX4, SPNS1, MST1R, RBM5, CLIP1, USP4, SEMA3F, CRTC1, RHOA, LAT, FNDC10, MON1A, BCKDK, TSNARE1, C3orf38, ACSS3, RFT1, DRD2, SDCCAG8, RHOQ, SKIDA1, UQCC1, BSN, DNAJC1, CRIPTO3, COPG1, PIGF, HTR1F, APOBR, CCT3, GPX1, TUFM, ZNF875, SGF29, NCK1, ZNF668, PPP2R3A, POM121C, WDR25, SWT1, ITGB6, B3GALT4, AKAP6, IGSF3, CCNE1, APBB1IP, MAP3K19, CTBP2, EIF4E3, GOLGA6C, ABI1, SMG5, NAA30, SETD1A, NPIPB8, SBK1, ITCH, VKORC1, MAST3, GPR158, CAMKV, SULT1A1, BANK1, VPS52, NYAP2, SFMBT1, CGGBP1, ADGRB1, TFAP2B, DAG1, RBM6, ZBTB22, H3C8, FBXL19, MAML3, SLBP, SIN3A, ADGRB2, HIP1, HMCES, CRTAC1, TRMT1L, TGFBRAP1, PRSS36, BCL7C, RNF2, MTCH2, MACF1, SLC8A2, RPL10L, NDUFS3, TACC3, ANTXR2, IGF2BP1, MIB2, SLC39A8, BLTP3A, NRBF2, TCTA, CD19, MLLT10, ILRUN, SLC35G2, MYBPC3, TMEM129, RSRC2, ADAM15, HEYL, ZNF646, PPARG, RAB18, SPI1, RTL9, SH2B1, ATP2A1, C1QTNF4, KLHL32, ZNF541, HSD17B12, MSL2, STAG1, JMJD1C, SNRPC, KDM4B, RMC1, E2F3, RGL2, PTPN9, H3C6, NMT1, CCNT2, H4C8, IL27, IL20RB, GDF5, FNBP4, RTN4RL1, SLC39A13, ZCCHC8, TCF4, COMMD4, NICN1, RBMS1, CRIPT, BMP8A, NUPR1, CDKAL1, CELF1, RPS18, REEP3, HTT, RAPSN, TAPBP, STX1B, EIF3CL, MYO3A, PSMC3, PCCB, ZNF345, DAXX, FTO

Column: 42003_2020_1357_MOESM4_ESM.xlsx-SD5-Unnamed_1
Caption: European ancestry from UK Biobank (full details in Methods). The phenotype was coded 0, **1**  Supplementary Data 1–11
Genes (506): ATRIP, FAM180B, TRIM72, SNF8, WDR25, MSANTD1, RAB3A, PIGF, NPIPB6, ZCCHC8, VPS33A, DALRD3, ADO, CTF1, EIF6, KNTC1, MXD4, SETD1A, TRPC4AP, KCNN3, SIPA1L3, PCCB, RUSF1, ERGIC3, TMTC2, ZNF768, GGT7, H2BC5, DARS1, STX4, ADAM15, H3C7, ILRUN, MPV17L2, SIN3A, MTCH2, HMCES, ZBTB7B, GBA1, CDHR4, SLC17A3, RHBDL2, TYW1, ORAI3, PROCR, LAMA3, SNUPN, DOCK3, TRIT1, ZNF668, TMEM163, ALAS1, COMMD4, ZNF585B, IP6K1, PRR22, HCAR2, PTPMT1, H4C5, ADAM11, ZNF790, IRX3, HYAL1, GNL3, FANCE, GLT8D1, NDUFS5, SNRPC, TGFBRAP1, TAPBP, DIABLO, NPC1, SLC35D4, PITPNM2, MMS22L, BTN3A3, NT5C1A, ZNF646, HOMER3, ADGRB2, TMEM89, GPR63, SULT1A1, IL27, KLHL26, ZBTB22, EXOC5, BCKDK, NCKIPSD, BCL7C, USP19, ITCH, SEMA3F, GNAT1, CKAP5, SELENOK, NDUFA13, LRRC25, INKA1, PPARG, RSRC2, CD19, PYDC1, HOXB3, ZNF568, DAXX, NYAP2, CLN3, MAP1LC3A, EDEM2, ZNF793, SCGN, ZNF260, UQCC1, FOXP1, SLC68A1, DCST2, H4C4, PPP1R3A, UBA7, TSEN2, LAT, TAF11, KLHL32, LRP4, SCAMP2, RMC1, ZRANB3, CHMP2B, PGPEP1, HTR1F, GPX1, UBXN4, CCDC198, FBXL19, DBF4B, NDUFAF3, RRP9, SH2B1, IL12RB1, HPCAL4, RTN4RL1, TXNL1, ANKRD29, ACP2, HEMK1, NEIL1, NIBAN1, GDF5, SMG5, LSMEM2, H2AC7, ACSS2, GMPPB, ARHGAP1, IQCN, IGSF3, NDUFAF4, CPNE1, OGFOD2, RGS12, H4C8, HYAL3, E2F3, APOBR, ARID3B, FAM53A, ZNF875, NPIPB7, RFT1, C3orf62, SEMA3G, RBM6, ITIH1, NISCH, NGFR, MADD, NEK4, HEXIM1, ABT1, PDE4C, CCT3, IHO1, MMP24, IFI30, MAPT, TSLIG2, TMEM161A, NRXN3, CLIP1, ITIH3, SPOCD1, H3C4, ZNF345, CRTAC1, RPL10L, SLC25A29, COMMD3, SSBP4, TTC7A, PMF1-BGLAP, ZNF527, PACSIN3, RHOQ, USP4, ZNF541, LRRC43, IMPDH2, EFNA4, PIGU, PRSS53, UCN2, CELF1, ZNF829, MAP1S, PPFIA2, CUTA, PBRM1, NCOA6, MYH7B, ARHGAP15, LAMB2, DAG1, MAML3, MEIOC, SKIDA1, HMGN4, TUFM, GLMP, AKAP6, CRTC1, ATG13, ASIP, CGGBP1, ANKK1, PDZD7, KCTD7, KBTBD4, APEH, NFS1, ZNF573, WARS1, PHKG2, RGL2, GNAI2, NUP160, SLC39A13, SEMA4G, EDEM3, ZNF607, UPF1, BMP8A, C3orf38, BLTP3A, INO80E, FHL5, NCK1, TRMT1L, SBK1, DRD2, PAQR6, PBXIP1, SETD5, CCNE1, SACK1C, PPP2R3A, EFTUD2, AHCY, TMEM129, ZNF571, H1-10, H2AC8, ZNF850, CEP170, PFDN6, NPAS3, ARIH2, HCAR1, FGFR3, AGBL2, SLC39A8, MST1R, CACNA2D2, TMEM247, WDR46, MACF1, IGF2BP1, STIMATE-MUSTN1, PPM1M, NUPR1, NRBF2, FEM1A, C3orf18, B3GNT4, NPM3, ITGAX, THUMPD3, UBA52, H4C7, H1-3, WDR6, SLBP, KDM4B, AMT, ZNF420, EIF3CL, BTN3A2, TSACC, H3C6, TCTA, CRLF1, CALCOCO2, CEP250, TACC3, MDK, BTN3A1, SLC26A6, H3C8, TREX1, RPS18, KXD1, PTPRJ, SULT1A2, ATP6V1E2, ZNF322, OXCT2, P4HTM, MON1A, IFRD2, MCM6, SFMBT1, RPA1, KAT8, C1QTNF4, PRSS16, HEYL, MST1, ATP5MC1, BEGAIN, MKRN2, XPO6, COPG1, AUTS2, ZNF529, BICRA, DDB2, ZNF383, SLC35G2, CCNT2, AMIGO3, PPRC1, VPS52, BAK1, RIOK3, BTN2A2, RPL32, NR1H3, SGF29, JMJD1C, HPS6, H1-4, HFE, ACBD4, TICAM1, TWF2, TFAP2B, TRIM38, COMP, EPB41L1, EEF1AKMT2, ITGAM, RNF123, MLLT10, PACSIN1, CYB561D2, NFATC2IP, TMA7, LIN7A, SRCAP, ZFP30, CDK2AP1, IL20RB, NEBL, RING1, COLGALT1, REEP3, QRICH1, PRSS8, MAPKAPK3, SLC25A20, CDKAL1, CSPG4, TCF4, NPIPB8, B3GALT4, EIF3C, CSTPP1, MAST3, BSN, WDR87, STAG1, GLYCTK, TKT, RABEP2, NMT1, GFAP, ZNF585A, DPCD, HCAR3, ZNF654, TP53INP2, MAP3K19, SPI1, ACMSD, PSMC3, RBM5, NT5DC2, SLC8A2, TTC39C, PIK3R2, ATP2A1, URI1, PABPC4, PPIE, MAN2C1, BANK1, NAA30, FNBP4, UBE2Z, HTT, TMEM59L, FTO, DNAJC1, SCUBE3, NDUFS3, UBE2D3, PRKAR2A, RNF40, EFNA3, ZNF567, PTPN9, TRAIP, RASSF1, RNF2, FHL2, NPIPB9, ZNF408, DCST1, H2BC9, POLL, H4C6, SMYD4, PLCD3, COL16A1, UFL1, KLHDC8B, GSS, HSD3B7, ITIH4, STX1B, CELSR3, SPNS1, IP6K2, SWT1, C1QL1, STIMATE, CHST15, CTBP2, CCDC62, NPRL2, TTLL6, MYBPC3, IVNS1ABP, CAMKV, BGLAP, CFAP119, IMP3, RAPSN, RPS10, MTRFR, SLC75A1, DCAKD, ZNF566, RHOA, ATXN2L, SRGAP3, ANO8, MUSTN1, NICN1, ZRANB1, BTRC, PRSS36, SDCCAG8, ACSS3, GNGT2, SCAND1, PRKCD, KPTN, ARFGAP2, SEMA4A, HOXB2, CRIPT, NAPA, GIP, VKORC1, MSL2

Column: 42003_2020_1357_MOESM4_ESM.xlsx-SD5-Unnamed_3
Caption: European ancestry from UK Biobank (full details in Methods). The phenotype was coded 0, **1**  Supplementary Data 1–11
Genes (501): IRX3, HFE, EFTUD2, ACSS3, MST1R, GSS, SWT1, ATP2A1, RGL2, PTPN9, CDKAL1, TSEN2, ZNF383, NDUFAF4, RUSF1, PPP2R3A, ZNF875, NT5C1A, CRTAC1, MST1, HYAL3, EIF6, ZNF567, BTN2A2, B3GNT4, CCNE1, ZRANB1, ARFGAP2, PMF1-BGLAP, AUTS2, NDUFS5, VPS52, H1-10, EDEM2, ZFP30, KCTD7, FHL5, PLCD3, RPL32, RRP9, FBXL19, DARS1, BICRA, MAN2C1, ARID3B, UPF1, RNF40, ZBTB7B, GIP, PBRM1, PRSS53, H1-4, QRICH1, RBM5, MLLT10, NPIPB6, UBA7, LSMEM2, CDHR4, ZNF566, PIGF, SLC8A2, HSD3B7, SLC25A20, UBXN4, MAP3K19, NRXN3, BTRC, SLC35D4, EFNA4-EFNA3, PRKCD, TCF4, TUFM, ATXN2L, LAMA3, EDEM3, RPA1, AHCY, SLC39A8, QARS1, DIABLO, EIF3CL, NYAP2, UFL1, SETD5, CKAP5, SLC39A13, ITCH, PRKAR2A, KNTC1, LRP4, SDCCAG8, SRGAP3, ADAM15, DALRD3, CRTC1, ATG13, CFAP119, SCAMP2, IQCN, ANKRD29, MPV17L2, ZNF585A, VKORC1, PRSS8, SLC17A3, NDUFA13, NT5DC2, IP6K2, PPM1M, IMP3, ANO8, TTLL6, SGF29, RASSF1, ZNF790, FHL2, ZNF568, DOCK3, IVNS1ABP, CGGBP1, ARHGAP15, CCT3, TACC3, TMEM129, HPCAL4, COMMD4, IMPDH2, H1-3, ZNF829, NPRL2, GLT8D1, NPIPB12, HCAR1, REEP3, ARIH2, CTF1, WARS1, IHO1, CSTPP1, NAA80, EXOC5, DCST1, RHOA, ITGAX, PTPRJ, GNAI2, FTO, PSMC3, ITIH3, ZNF322, ADAM11, PTPMT1, GDF5, SLC25A29, HMCES, BLTP3A, FOXP1, ZBTB22, CRIPT, P4HTM, SEMA3G, BCKDK, OGFOD2, TRIM38, TRIT1, GLYCTK, ZNF607, SACK1C, PAQR6, WDR87, TGFBRAP1, NFATC2IP, IL12RB1, PCCB, MXD4, ZNF793, FAM53A, TMA7, AMT, RNF123, HTT, ZNF541, CACNA2D2, MSL2, NFS1, KXD1, GPX1, COLGALT1, HOXB2, SCAND1, PIK3R2, CRLF1, GBA1, SSBP4, MUSTN1, WDR6, SH2B1, H2BC5, SNUPN, MYBPC3, MDK, SEMA3F, PDZD7, IFI30, PGPEP1, ORAI3, THUMPD3, ALAS1, NPM3, COL16A1, SIPA1L3, CSPG4, LRRC43, SEPTIN1, FGFR3, GFAP, ZNF850, GNAT1, DAG1, AGBL2, TMEM161A, PITPNM2, HTR1F, ZNF571, TTC7A, TAF11, PRSS36, TRPC4AP, ZNF573, NEBL, C3orf62, HYAL1, SLBP, ARHGAP1, XPO6, KBTBD4, ATRIP, NGFR, CTBP2, EFNA3, NPAS3, LIN7A, MCM6, BANK1, SULT1A1, SELENOK, PPIE, NIBAN1, CHMP2B, HEMK1, ZNF768, RPS10, HPS6, E2F3, COMP, DBF4B, PPRC1, UCN2, NRBF2, H3C4, RHBDL2, CAMKV, CELSR3, BTN3A3, LAT, TSACC, MYH7B, GMPPB, RBM6, BTN3A1, TKT, SBK1, PPFIA2, SPNS1, HMGN4, DRD2, SLC68A1, GNGT2, MON1A, ZNF585B, NCOA6, WDR46, ZNF420, IL20RB, SNF8, ABT1, MAML3, BEGAIN, LRRC25, SULT1A2, NDUFS3, PFDN6, HOMER3, JMJD1C, CLN3, KAT8, AMIGO3, NISCH, ASIP, BCL7C, IFRD2, NAPA, RHOQ, WDR25, COMMD3, NMT1, MAP1S, RSRC2, SNRPC, USP19, CPNE1, GPR63, PRSS16, KLHL32, C1QL1, KLHDC8B, ACP2, MAP1LC3A, KPTN, HOXB3, ACSS2, ZCCHC8, ZNF529, TWF2, USP4, ADO, ILRUN, UQCC1, ATP6V1E2, CHST15, C3orf38, SRCAP, TFAP2B, DNAJC1, EEF1AKMT2, BMP8A, UBE2Z, HCAR2, RNF2, RAPSN, COPG1, CUTA, ITGAM, NEIL1, STX1B, STIMATE-MUSTN1, TP53INP2, MAST3, RAB3A, EPB41L1, TCTA, RIOK3, BSN, IL27, NAA30, POLL, GGT7, TMEM163, PBXIP1, NCK1, RPL10L, ACMSD, EIF3C, RTN4RL1, SIN3A, IGF2BP1, FEM1A, HCAR3, PABPC4, TMEM59L, PACSIN3, PRR22, DPCD, TYW1, EFNA4, TAPBP, FNBP4, UBA52, HEXIM1, GLMP, FANCE, ZNF260, TMTC2, SLC26A6, H4C8, SEMA4A, NUP160, NPIPB8, MADD, DDB2, CD19, ZNF646, KCNN3, CELF1, MSANTD1, FAM180B, NPIPB9, MMP24, PROCR, NPIPB7, SLC75A1, ZNF345, BTN3A2, TICAM1, SLC35G2, CCDC62, DCST2, TMEM89, TTC39C, RGS12, CDK2AP1, ADGRB2, MAPT, TRAIP, PPP1R3A, HEYL, GNL3, H2AC7, ACBD4, ZNF408, SKIDA1, URI1, SPI1, BAK1, CALCOCO2, TXNL1, CCDC198, NR1H3, RPS18, PHKG2, IGSF3, CCNT2, ZNF654, SMG5, CLIP1, ANKK1, ZRANB3, SMYD4, RABEP2, KDM4B, RING1, SCGN, SCUBE3, CEP250, C3orf18, TREX1, OXCT2, NICN1, PACSIN1, SEMA4G, APOBR, TRIM72, NUPR1, B3GALT4, SPOCD1, MKRN2, CEP170, ERGIC3, INO80E, MAPKAPK3, CYB561D2, LAMB2, PPARG, RMC1, SFMBT1, TRMT1L, MTCH2, NCKIPSD, TSLIG2, STIMATE, PIGU, ATP5MC1, STX4, ZNF668, ITIH1, C1QTNF4, APEH, DAXX, DCAKD, PDE4C, VPS33A, NEK4, MACF1, INKA1, SETD1A, MEIOC, AKAP6, RFT1, ZNF527, MMS22L, IP6K1, NPC1, MTRFR, PYDC1, ITIH4, NDUFAF3, BGLAP, UBE2D3, STAG1, KLHL26

Column: 42003_2020_Article_1357.nxml--Implicated_gene
Caption: European ancestry from UK Biobank (full details in Methods). The phenotype was coded 0, **1**  Seventy independent loci associated with self-reported walking pace at genome-wide significance (P < 5 × 10−8)P-valueADGRB2PABPC4IGSF3ADAM15CCT3SWT1SDCCAG8PIGFBCL11AFHL2CCNT2ARHGAP15NYAP2SETD5PPARGMST1RSTIMATEFOXP1CGGBP1H1FXPCCBTMEM129HTTCENPCSLC39A8PCDH10MAML3E2F3BTN3A2ZBTB22C6orf106TFAP2BUFL1KLHL32TYW1AUTS2PPP1R3AMLLT10JMJD1CCRTAC1BTRCCTBP2MTCH2DRD2ACSS3TMTC2KNTC1AKAP6NPAS3RPL10LNAA30NRXN3WDR25ANP32BP1TUFMSTX1BFTORTN4RL1NMT1IGF2BP1NPC1PIK3C3TCF4KDM4BMAST3CRTC1CCNE1ZNF568KPTNGDF5
Genes (70): BCL11A, MST1R, GDF5, HTT, NRXN3, CRTAC1, OCA2, KLHL32, NAA30, NPC1, RPL10L, JMJD1C, FHL2, TFAP2B, PPP1R3A, TYW1, NPAS3, ADAM15, MLLT10, KDM4B, SWT1, CRTC1, PIK3C3, ILRUN, H1-10, NYAP2, SETD5, ZBTB22, UFL1, BTN3A2, TUFM, TMTC2, KPTN, NMT1, AKAP6, PCDH10, DRD2, CTBP2, PIGF, STIMATE, STX1B, AUTS2, SLC39A8, MTCH2, MAML3, CCNE1, CCT3, MAST3, E2F3, PCCB, ADGRB2, TMEM129, WDR25, IGSF3, CCNT2, BTRC, PABPC4, CENPC, RTN4RL1, ARHGAP15, KNTC1, SDCCAG8, FTO, PPARG, TCF4, FOXP1, CGGBP1, IGF2BP1, ACSS3, ZNF568
